Gene lists read by software from the paper's tables and supplementary files (Rummagene). Names were converted to human gene symbols, whatever the organism studied; row order is not kept.

Genes (6): BRCA1 BRCA2 BUB1 BUB1B MUTYH POLD1
Column: 2432-3853-8-0348.nxml-Table_2-Gene

Genes (12): DMAP1 ETNPPL KIF21B LRP2 OR2T5 PLCD4 PRKAA1 SNRK SPEG TTC21A TTLL4 ZBTB49
Column: 2432-3853-8-0348-s002.pdf-0-Gene

Genes (13): AKAP3 AOAH APOA4 BUD13 DCHS1 GANAB MED23 MICALL2 MS4A7 NFRKB PARVA SLC22A25 TRIM48
Column: 2432-3853-8-0348-s002.pdf-1-PCDH12

Genes (14): ATP9B DHX58 DNAH10 GOLGA3 KLF12 KLRB1 KRT38 KRTAP4-1 LRRC37A2 MAP3K3 MSRB3 NME3 PLEKHD1 UNC45B
Column: 2432-3853-8-0348-s002.pdf-2-CD163

Genes (11): BRWD1 CEACAM3 MICAL3 NLRP5 PLAGL2 PLEKHG2 PLP1 POFUT2 SIGLEC8 TICAM1 WDR87
Column: 2432-3853-8-0348-s002.pdf-3-TCF3

Paper: PMC11513425
